Paper: PMC3637641 (part 1 of 2)
Source: Rummagene, which extracts columns of genes from supplementary tables. Genes are given as human symbols even where the study used another organism, and not in the table's order.

Column: 1465-9921-14-38-S4.xlsx-CLARKE_NASAL_UP-REG-Unnamed_1; 1465-9921-14-38-S5.xlsx-LISTS_FOR_COMPARISON-Unnamed_4
Caption: resulting in lists of 616 up- and 303 down-regulated genes in nasal epithelium and **4**  Additional file 4Gene list from current study with relaxed cutoff (pfp<0.05)  Click here for file
Genes (375): PLEK IFNGR1 PDZD2 GRHL3 SPRR3 RNF149 TFF1 EGR3 G0S2 CDC42 KMT2C GBA3 BCL2L15 PRKCH PTHLH ACTR3 CAV2 S100A9 PLEKHA5 NPEPPS CD36 MMP1 CLDN1 MFF UPP1 AREG CXCL10 FNBP1L EXT1 CXCR2 SLC2A3 MAN2A1 RNF152 FRMD6 PTPRJ CYSLTR1 PGM2 TCF12 ANKRD17 EVI2B PLAGL1 LIMK2 SOSTDC1 ESR1 GZMB CLC PBK LYPD3 IL19 GPR183 MED6 KRT13 PARP14 GPBP1L1 ECHDC1 AKR1B10 LEMD1 SLC35C1 GNAI1 PRELID2 MAN1A1 PLAT HYCC1 RHOH VNN1 SAMD12 IFRD1 H1-2 SOX9 TRPM7 COX20 SCD5 AQP9 MAML2 ELOVL6 PPP1R12A DKK1 EPHA4 ACAA2 KRT24 SSH2 PIAS2 PUM2 INSIG1 BCAS3 RGS13 HSD11B1 WDFY1 TUBD1 RUNX2 DCAF6 SPINK5 SLC35G2 TMEM131L CEACAM5 MAP2 GNE TUBGCP3 AIM2 RAPH1 SH2D1B PRDM1 CPA3 PTPRK NEDD4L ADGRL2 CLEC4A ECHDC3 GALNT7 DSC3 PSIP1 PAPLN ITSN1 VCPKMT TGFBR2 ALOX5AP ARHGEF7 OVOL1 HBEGF TTC13 CLCA4 IL1B FCGR3A MRPS6 GRAMD2B DSC2 CAV1 MPPED2 CSF2RB H1-0 XPO4 CXCL8 TRIB2 H3C10 CXCR4 OSM VMP1 TOP2B HCAR3 ETS2 MECOM FRMD4B DENND4A MYOF KLHL29 ERAP2 DLG1 PTPRE FCGR2A RNF19A TAF11 SLC16A7 SMURF2 DOCK8 RGS2 KAT6A H2AC6 PLEKHA1 AGAP1 CLCA2 ARHGAP15 PLAG1 IL1R1 CEP55 HS6ST2 POLK TAGAP FOS ACTN4 WIPF1 SOX7 ALDH1A3 SACK1D CALB1 PTEN ZNF234 SNRPA1 SNX16 LTV1 NFAT5 YEATS2 PTPRC CRIM1 CD177 ABI1 BLNK FERMT1 H2BC12 RPS6KA3 ZSWIM6 ANO1 CHPT1 STRN BCL2A1 MNDA TPM4 MYOT HSPA13 SERPINB2 LGI1 CXCL6 CDYL SLC12A2 SERPINA3 SLC16A4 TCIM CCNE2 IGFBP3 KRT23 CD274 LY96 IFNGR2 FFAR2 SCD FPR2 ADNP FZD8 ID1 SLC25A37 XBP1 CFLAR FGG ZFAND5 EIF4G3 RGS18 CREB1 CCR1 IGSF6 USP3 DSG3 USP25 SLC7A11 CD93 SCFD1 FGFBP1 MMP12 PTGS2 TCN1 LYN TRAPPC10 CCN1 SLC26A4 DPP4 C3orf70 MLLT10 TMCC3 DTX4 IGF1R UBE2E3 CA2 IRS1 SLC16A14 VCL TCERG1 HSPB8 HMGCS1 RAB27B MYO9A LITAF MRC1 KRT6A EREG CTSC RAPGEF6 LNPEP PLEKHH1 MFAP3L PRKRA GPRC5A FCGBP SERTAD3 FEM1A CUX1 PXDN LCP2 CAVIN2 FKBP14 ATRX NT5C2 GCNT3 CYBB ZNF532 PPP3CA PAM PHACTR2 MTHFD2 ACACA CAMK2D HDAC9 NR3C1 SERPINB13 FLI1 VSIR SCEL PLSCR1 CD53 CPA4 HRH1 RBPMS LIMA1 OAS1 MRTFB HSCB NRDC RLIM SLC35A3 CD69 KRT14 POU2F3 RARRES1 CAST FGL2 TYRP1 ATP10B SMURF1 S100A8 PDE4B GJA1 MBNL2 MMP13 SERPINB4 WFDC2 LIPM FOXN3 HCAR2 ITGB8 NDRG1 B4GALT5 EVA1C MKNK1 NAMPT HNRNPD ADM TMEM45A SYNJ1 HNRNPA1 SPRR2A HPSE FAR1 AMD1 IL1R2 RRM2 SPRR1A OFD1 LY6D REL ST6GAL1 DENND11 ZNF83 WNT5A GFPT1 CD55 SRPX MALL SERPINE2 FOXP1 SDR16C5 EXOC4 SLC19A2 TNFSF13B PIAS1 HK2 PRKAG2 SLC6A14 CYTIP ALDH3B2 METTL9 GULP1 SLA CD44 DUSP10 MUC2 ZNF638 CDKN2B GOLM2

Column: 1465-9921-14-38-S4.xlsx-CLARKE_NASAL_DOWN-REG-Unnamed_1; 1465-9921-14-38-S5.xlsx-LISTS_FOR_COMPARISON-Unnamed_5
Caption: resulting in lists of 616 up- and 303 down-regulated genes in nasal epithelium and **4**  Additional file 4Gene list from current study with relaxed cutoff (pfp<0.05)  Click here for file
Genes (432): FOXN3 HLA-DRB1 PIERCE1 IL12A HOMER2 ENPP5 ERI3 NEK11 C1orf141 TRIM55 FANK1 RHBDD2 BEST4 DISP2 IGFBP2 RFX3 FOXJ1 GTPBP6 PLAAT1 DCDC2 ACSBG1 MACROD1 PZP DNAI7 NAT14 GSTM1 GRIN3B ZC2HC1C PPIL6 KIF6 UBE2M DYNLRB1 CCN2 C10orf67 DLEC1 DNAI2 TMEM138 KIAA1549 DZIP1 DNAL4 NCALD MSH3 ADGB BBOF1 CRIP2 DNPH1 CCDC170 CHST5 CABYR CLMN GALM CIMIP1 PLCH1 DMRT1 FBXW9 SLC13A3 C2orf81 TTC12 UCP2 TRIP13 SLC22A4 ECT2L SPSB2 FKBP6 WNT4 EFHC1 EPHX1 CD24 ZNHIT2 ZMYND12 CORT DNAH5 SCGB3A1 TOMM34 FDXR CHCHD6 ALDH3B1 ADA2 PACRG MIPOL1 KNDC1 TTC29 RBP1 VCAN DNAH6 FBXO15 ROPN1L USP9Y DYNLT4 ALDH1L1 IFT57 CD19 B3GAT3 ST6GALNAC2 PSENEN PTGFR MORN2 PRMT8 DNAJB13 CLXN AKNA MIF PPP1R42 CABCOCO1 CD80 CFAP47 SLC67A1 SF3B4 KCTD11 CCAR2 MEP1A CDKL2 TTC7B NRSN2 EPB41L3 ZMYND10 POU2AF1 PTPRN2 STARD9 ERBB4 MS4A8 DNAH3 THOP1 EYA2 ARMC2 IFT56 STOML3 MNS1 MCAT HSP90AB1 MAP6 STOX1 SPAG8 DNAH9 CAPS REPS1 RAMP1 PROS1 RUVBL1 IFT88 KLHL6 PTRH1 DNAH7 TMEM37 CRISP2 HLA-DQA1 DGCR6 CYP4F11 HYDIN DEGS2 SRGAP3 REEP1 BPIFA1 CIMIP2B GLRB SAA4 FAXDC2 PLA2G10 COX7A1 TUSC3 IFT27 NME7 IPO4 RSPH3 CFAP206 C21orf58 RPS4Y1 GPC4 EML1 SPAG6 ARMC3 CFAP161 RFX2 ACAT1 SCGB1A1 APCDD1 CUEDC1 DRC11 TAGLN3 COL28A1 NUCB2 KIF24 B9D1 MYCT1 ATP6AP1 KLHL13 TUBA4B ZNF529 AGR3 BAG2 RSPH14 USP51 RSPH9 CFAP263 BBOX1 CDK20 GNB2 SPA17 LRRC10B ANKUB1 MAP1A PLTP POR BASP1 SPON2 C1QTNF5 BTBD3 TSNAXIP1 BICC1 CAP2 NME5 CARS1 MLF1 LRRC73 TEKT2 CFAP20 NLRP1 ECRG4 GNA14 RPGR PRSS12 DDX54 MORN5 DCLK1 CHCHD10 PRUNE2 CDHR3 CBY1 EP300 TMC3 RARRES2 CYP4B1 TMEM232 GON7 H4C3 GSTM2 UBXN11 TM7SF2 FTO TRAPPC1 CEL PPOX SLC75A1 TSPAN19 ATP6V0A4 H1-10 CFAP45 CFAP57 WDR13 BBS4 MB DCDC2B LAMB2 DNAAF11 TEKT1 NUDT14 PCSK5 CLDN8 REM1 ENKUR COL21A1 MMP10 ECM2 SAA1 LDLRAD1 DUSP14 FAM13C PEX6 LCA5 RABL2B SCGB2A1 CFAP298 ENO4 TPPP3 EPDR1 CFAP144 BAIAP3 CAB39 PRDX5 SIGIRR CPNE2 NEK1 RBM24 DNAI1 CNTN3 KATNB1 SAA2 PPP1R16A HGD CFAP43 STX2 PLD3 TLE5 CETN2 GIPC2 CES1 FBXL8 ARL6 NELL2 CFAP157 ANKRD37 GSTT1 RYR3 DNAAF4 DNAH10 AMDHD2 PYCR3 BCAS3 ENO2 MAOB SPMIP6 OSBPL6 RHOF FABP6 AMFR ZNF599 CERKL CCDC78 BNIP3 INHBB TMEM213 GPX3 PTGR2 CYP24A1 CKB LIAT1 CFAP91 SLC25A1 PPP1R15A HAGHL AGTRAP SEC14L3 IL7 UBXN10 VSTM2L LPAR3 P4HTM HDGF AK8 MSH5 ABCC6 SHANK2 MICOS13 CRIP1 DMKN CTSD TUB SNTN SLC16A4 TMC4 RABL2A FILIP1 CFAP95 B3GNT5 DEFB124 CCNA1 WIF1 ADCY10 RYR1 MKX SLC16A5 CLGN LRRC46 DNAAF6 EFHC2 HSPBP1 CD164L2 PITPNM1 VARS2 CEP97 VCF2 DNER IFT172 REC8 CCL15 PCDH19 SNRNP25 CDHR4 PHYHD1 HOXB2 AGPAT4 MAK COQ4 C22orf15 RCAN3 DNALI1 SMPD2 WNT5B GSTA2 FAIM CLDN16 IL5RA SPATA4 SPEF1 AK7 RIPOR2 PHGDH MYLK DYNLRB2 DYNC2H1 EIF1AY LCA5L SDK1 CLDN23 TPRA1 PKIG SPACA9 RHCE GSDMD PRXL2C TCP11 PLAAT2 FHL1 BSCL2 APOBEC4 RIBC2 BANF1 PCYT2 CHST9 TTC16 GPR162 ATP5IF1 IDNK C11orf16 TIMP4 APOD AP2B1 SH3RF3 CLDN3 CYP2S1 PPP1R36 RSPH4A

Column: 1465-9921-14-38-S1.xls-UP-REGULATED-Up-CF
Caption: list was produced from the analysed microarray data by using a p-value cut-off of 0.000**1**  Additional file 1Gene lists from current study (“Up-CF” and “Down-CF”)  Click here for file
Genes (103): CDKN2B HYCC1 GCNT3 CSF2RB RBM47 MNDA PAM ZNF83 KRT24 LIMK2 FGFBP1 FGL2 SLC2A3 LYPD3 CD44 EGR3 ARHGEF7 PTHLH RGS18 IL1B KRT23 ATP1B3 SCEL AREG RNF149 LCP2 MMP12 TMCC3 STRN SCD5 NEDD4L RGS2 SERPINB13 OSM SLC26A4 CD36 B3GALT5 CXCR2 GJA1 SPRR2A SPRR3 NDRG1 FCGBP PDZD2 SLC16A14 FRMD6 CXCL10 CALB1 CPA3 IL1R2 PHACTR2 CD274 ANO1 ERAP2 NCCRP1 KRT6A EIF4G3 ITSN1 BCL2A1 MFAP3L ABI1 G0S2 MXD1 AOPEP AQP9 MRC1 ECHDC3 CAMK2D RUNX2 IGFBP3 CAV1 EREG ACAA2 SH2D1B LY6D EPHA4 CLCA2 FCGR3A FOXN3 CA2 NFAT5 MMP1 CCNE2 ACTN4 CXCL6 CXCL9 DSC2 TCN1 CLEC4A AMD1 TPM4 ACTR3 ADM GRAMD2B PTPRC KRT14 RBPMS TMEM45A CD177 TRAPPC10 CPA4 TYRP1 CD69

Column: 1465-9921-14-38-S1.xls-UP-REGULATED-Unnamed_17; 1465-9921-14-38-S2.xlsx-Lists-Unnamed_5
Caption: list was produced from the analysed microarray data by using a p-value cut-off of 0.000**1**  Additional file 1Gene lists from current study (“Up-CF” and “Down-CF”)  Click here for file
Genes (102): AOPEP EPHA4 RGS18 FCGR3A CPA4 G0S2 SERPINB13 GJA1 KRT6A FGFBP1 CD177 SPRR3 EGR3 RUNX2 SH2D1B PDZD2 HYCC1 CD36 NDRG1 ZNF83 ACTN4 MNDA SLC26A4 FGL2 MXD1 CD274 AQP9 TRAPPC10 NEDD4L CD69 CAV1 CXCR2 MMP1 CSF2RB AREG KRT14 IL1B CDKN2B FOXN3 KRT23 CXCL9 CD44 TCN1 PTHLH CCNE2 FRMD6 TMCC3 ADM SPRR2A SCD5 PAM CPA3 PHACTR2 RBM47 SLC2A3 CXCL6 MFAP3L ERAP2 MRC1 NFAT5 CXCL10 CALB1 DSC2 RGS2 OSM BCL2A1 FCGBP STRN SCEL CLCA2 ANO1 TYRP1 IGFBP3 IL1R2 LIMK2 ARHGEF7 ECHDC3 ACTR3 PTPRC CAMK2D CA2 ACAA2 ABI1 GRAMD2B RNF149 ITSN1 TPM4 SLC16A14 TMEM45A LY6D EIF4G3 LCP2 KRT24 B3GALT5 AMD1 RBPMS EREG MMP12 LYPD3 CLEC4A GCNT3 NCCRP1

Column: 1465-9921-14-38-S1.xls-DOWN-REGULATED-Down-CF; 1465-9921-14-38-S2.xlsx-Lists-Unnamed_11
Caption: list was produced from the analysed microarray data by using a p-value cut-off of 0.000**1**  Additional file 1Gene lists from current study (“Up-CF” and “Down-CF”)  Click here for file
Genes (178): RSPH14 ADCY10 P4HA2 RFX2 FILIP1 RABL2A CFAP144 CHST5 DMKN KLHL13 CIMIP2B PTRH1 VCF2 WDR54 CD80 HYDIN CERKL EPDR1 BAG2 CKB DNAI2 B9D1 SIGIRR FTO HLA-DQA1 RCAN3 TIMP4 CLGN SULT1A4 PPOX CD164L2 TMEM213 TEKT2 REC8 CAP2 FHL1 CLDN3 STOX1 DYNLRB2 C10orf67 BBOX1 CRISP2 DNAH12 MAOB PRUNE2 CIMIP1 DNALI1 ABHD14A CFAP161 LMNTD1 FAM13C DNPH1 CFAP45 MNS1 TMEM232 CD19 TPPP3 GPR162 SCGB1A1 RETREG1 ECRG4 TTC7B CCDC74B EPHX1 DNAH6 CYP24A1 PLK3 DDX3Y RPS4Y1 OSBPL6 SPEF1 NUDT14 LRRC73 GIPC2 IGFBP2 PEX6 LRRC46 CCDC78 ATP6V0A4 STOML3 ODAD4 ADA2 APOBEC4 ARMC3 AK7 PPIL6 TMC3 DNAH9 PIERCE1 REPS1 SPMIP6 GPX3 EML1 MKX PTGFR SPAG8 BEST4 TSNAXIP1 ACSBG1 HSPBP1 SPATA4 CLXN UBXN11 DNAAF6 CES1 PACRG CEL CAPS ENKUR DNAAF1 GSTT1 LRRC45 SLC13A3 FOXN3 CFAP43 REEP1 ANKUB1 ZMYND10 CDHR4 FBXO15 SRGAP3 COL28A1 SAA2 APOD SAA4 ENO2 DNER ZMYND12 CC2D2A ANKFN1 ARMC2 CNTN3 SPAG6 FDXR GON7 DNAI1 TIPE1 MORN2 CCDC81 CABCOCO1 TEKT1 SAA1 RSPH9 TTLL10 PROS1 ROPN1L SMPD2 FKBP6 TAGLN3 SEC14L3 CIBAR2 CRIP1 PIH1D2 DNAAF4 SPATA17 PLTP NELL2 MYLK CCNA1 NAT14 EPB41L3 TUBA4B LDLRAD1 CRISPLD1 ABCC6 HOXB2 CFAP251 STARD9 PPP1R36 PRXL2C PPP1R42 MSH5 FABP6 SPSB2 RBP1 CYB561A3 TTC29 DCLK1

Column: 1465-9921-14-38.nxml--Gene_symbol
Caption: RP reanalysis of CF related gene expression in native nasal and bronchial cell samples [1**9**]  Small molecular signature for native CF airway epithelial cellsALOX5APBCL2A1CXCR4FCGR3AFOSG0S2GCNT3HIST1H1CHIST1H2BKIL1BIL1R2LITAFOSMPLEKPTGS2RGS2S100A8S100A9SERPINA3TCN1TPM4DownregulatedCAPSCHST9DNALI1MAOBNELL2PPP1R16APROS1PTGFRRAGE
Genes (11): NDRG1 ADM ACTB IGFBP3 GJA1 SPAG6 GAPDH AREG TEKT1 AQP9 SCGB1A1

Column: 1465-9921-14-38.nxml--Upregulated
Genes (29): OSM BCL2A1 H1-2 CHST9 PROS1 PTGFR DNALI1 IL1B SERPINA3 S100A9 CAPS FCGR3A S100A8 GCNT3 MAOB H2BC12 PTGS2 G0S2 CXCR4 PLEK TPM4 NELL2 ALOX5AP FOS LITAF TCN1 RGS2 PPP1R16A IL1R2

Column: 1465-9921-14-38-S5.xlsx-LISTS_FOR_COMPARISON-Collapsed_gene_lists_from_Additional_Files_3_and_4_used_in_comparison_and_generation_of_Table_9_and_Figure_7; 1465-9921-14-38-S3.xlsx-NASAL_UP-Unnamed_6
Caption: nasal cell samples, 16 control nasal cell samples, 8 CF bronchial cell samples and 1**5**  Additional file 5Collapsed gene lists (from Additional files 3 and 4) used in comparison and generation of Table 9 and Figure 7  Click here for file
Genes (561): CXCL8 PPOX FUT6 CBR3 DEFB1 ARHGDIA CTSB CLCA4 GPNMB HLA-C SPINT2 ARMC3 S100A9 DDR1 MSH3 KRT7 BCL2A1 PPA2 RHOBTB3 CTSZ ATP5F1A RAB5C TXNIP PSAP RNASE1 CLDN23 KRT6C UPP1 H1-0 S100A8 TYROBP ABRACL G0S2 KDELR1 RPL18 LMNA C9orf85 PIGQ KRT6B AQP3 BIRC3 LYNX1 H2AZ1 LGALS3 SREBF1 BRD2 PLXNB2 PSMB8 SLC26A4 FCGR3A CD14 TJP3 TPI1 MAP3K8 NFKBIA MAL HSPBP1 GPX2 FOXC1 RAB13 KRT16 BSG SHC1 DCTN2 SMG1 NDUFS5 RPLP1 DHX30 MMP7 DDT HLA-DQA1 S100A2 COX7A2 ANXA1 LYPLA2 HLA-DPA1 MYADM BASP1 CLDN1 CLDN7 CAPS CAP1 CDKN1A PCBP2 CLTB ATP2A3 SDCBP PTP4A2 DAD1 LDHA MUC1 MS4A8 FTH1 UQCC2 ITGAX SSR2 ATOX1 NDUFB4 DAZAP2 RPS24 RBX1 SH3GLB2 NDUFS4 VAMP5 CLN3 SCD ARL3 SERPINB11 CYP1B1 RRBP1 OTUB1 NECTIN2 HLA-DMB SLC25A4 LYZ PLAAT4 TAGLN2 PRPF8 FOS PSCA DNAH3 FCGBP CSTA ZNF549 LAMB3 RHBDD2 TPT1 HLA-DQB1 KRT6A DUSP5 PYCR2 MSRB1 COPS7A KIF13B BCAP31 AP1G2 EMP1 CYBA RBP1 STARD10 RACK1 DGKZ XRCC2 JUP SPRR3 SERPINB3 SIGIRR AKAP8L CATSPER2 S100A4 KRT17 IRAK1 TMSB10 MBTPS1 IGFBP4 AP1S1 SERPINA3 SLC25A3 ACTG1 THOC3 HSPB8 LCP1 GPR155 ATP5PD IGFBP7 PCYOX1 CRIP2 LCN2 SDC1 IER3 PLEK SLC5A8 GGH RPS4Y2 HLA-B MRPL53 H2AJ ALDH2 CD24 TEP1 SLC26A2 MSLN H2BC12 SERF2 GCNT3 HSPE1 DDIT4 CD59 ZNF454 UQCRC1 TFCP2L1 PTGES SELP SUPT5H TLE5 NT5C2 POLR2A AIF1 PLAU CLPTM1 NDUFA1 MT-ND1 CTSD FUCA2 IGFBP2 CALML5 ABCA7 KRT13 IL1B MT-ND4L PINK1 ATP1B3 NFAT5 LY6E PIP MT-ND2 SPRR1B PLAC8 B4GALT4 UCP2 MT-ATP6 RPL30 ATP5F1D SPRR2A CA12 SLC16A3 NELFB SPAG6 PLP2 TMPRSS4 OAS1 MPDU1 CCND3 SLCO1B3 KRT5 TP53I3 GPR108 PYGB TIMP3 SFN MRPL51 MVP MT-ND4 TXN ECM1 HSBP1 PPP1CA UFD1 FKBP5 ZSWIM8 WFDC2 RAB36 HYDIN DNAJB2 TTF2 OGDH APOE CDKN2B CYB5R1 HLA-F PLAUR COX6C TOMM40 IFI27 HLA-DRA S100A14 SLC23A1 CD63 NBL1 OSM LSM7 MDK RPLP2 MISP ERH S100A13 JCHAIN POLR2L RPS16 ALOX5AP KRT24 TPM4 FOXJ1 CARS1 MAPKAPK2 CDH1 SPON2 TPD52L2 MMP14 FBXO32 SPRR1A DDIT4L HSPB1 GDF15 BTG2 PLAT AKR1C1 RHBDL2 NMU CEACAM6 C1QB IER2 PROM2 CDC26 RGS2 GHITM RAB25 CST3 BCL2L1 GNPNAT1 MIA FASN ATP5MF ELOB P4HB HLA-DPB1 APCDD1 DNAH9 CP SAA1 TMC5 RPL36AL HSPA8 ADGRG1 CD74 B4GALT1 NFE2L1 HMGN3 S100A12 RAB24 GPX4 PITPNM1 TNFRSF6B ID1 PSMA2 ALDH3B1 ATP5F1E WFDC6 AKR1B1 TCIRG1 DUOX1 MGLL PLTP RTN4 TGFBI LRP10 FPR1 CYB561 SREBF2 AZGP1 KYNU PPIL6 ANXA2 AKR1C2 PPIL3 ALDH7A1 COX7A1 CSF3R HLA-E COX7B RRAD RAB5IF HOMER2 BLCAP AQP5 GPX3 PHYH STAT3 FAM32A HK1 POMT2 PSME2 CALM1 BPIFA1 SELENOO MRPS31 LSP1 COQ4 TNFAIP2 TOMM7 SERPINB1 DEGS2 DUSP14 MT-ND5 CREB1 MDH2 ACP5 CAPNS1 PTPRF INTS15 SGSH B2M KRT8 C19orf33 TMEM17 RALY NET1 MUC4 MRPL57 EGR1 MUC13 ERBB3 TFRC EPHX1 PPL PTOV1 BAIAP2 CHPT1 PRDX5 MNS1 SEMA3E TNFRSF12A ZNF430 CFL1 EMP2 H3-3A LITAF SELENOW DUSP1 H2AC20 SLC22A16 NDUFAF7 ITGB4 TRAF4 ARF5 ANPEP MCOLN1 DHRS7 EPS8L1 HSD11B2 CALML3 SERPINB2 ADAM15 SERTAD1 MT-CO2 MRPL33 RBM3 PTGS2 NDUFB10 RAC1 SLC35B1 SLC25A5 APOL1 GABARAP CD9 TMSB4X MMP9 BAIAP3 TAP1 RAMP1 FCAR DAPK1 NDUFB2 CLDN3 KRTCAP2 ARFGAP1 MAP1LC3A GPRC5C SDC4 ATP5IF1 ALDOA MT-CO1 SOD1 MAPK8IP1 MYL6 SLC35B2 F11R COTL1 TNFRSF18 MIDN GLTP SCGB3A1 IL1R2 TKT S100A16 PKM PI3 DDX5 LRRC23 BUD23 CLU SNRPA1 APOD ALOX15B TBC1D8 ID3 CD47 SERPINB5 TCN1 LGALS7 BCL3 ZDHHC1 NDRG2 STATH SLC49A4 CPA4 RPL12 VPS35 LTBR DNPH1 ADA2 FABP5 VCP GSTP1 TYK2 ZRANB1 SLC4A11 TRIM29 H1-2 PRPF31 SCGB2A1 ST14 DUSP19 CLIC1 FABP6 GNAS NDUFS3 PERP HCFC1R1 POR DUSP4 COX6A1 SOD2 DPP7 IFI30 H2AC12 RAD51B UQCRH GALNT4 SSRP1 FUT3 RARRES1 KRT23 RPL11 CXCR4 CLCA2 S100A10 HLA-A NDUFB1 FBXW5 VIM LRRFIP1 KBTBD6 MANBAL MAGOH ALDH1L1 FURIN KRT14 SPDEF ATP1B1 TIMM8B STAT5A UPK1B VNN2 ADGRF1 HINT2 DNER ATP6AP1 TNFSF10 YWHAE ELMO3

Column: 1465-9921-14-38-S5.xlsx-LISTS_FOR_COMPARISON-Unnamed_1
Genes (268): FOXA1 CXCL8 UAP1 NKX3-1 MCM8 SLPI AP3D1 TCEA1 RPS5 WARS1 CFAP97 CSRP1 GOLGA4 SSB CAMK1D FAM174C RPS14 LGALS8 AUTS2 ISG20 SNX3 OXTR NCOA4 DNALI1 HMGCS2 CAST RSU1 RPS18 SPATC1L CMKLR2 WBP1 MRPL12 LTF KLK11 ZNF83 ATP6V1B1 TFPI2 SPRY2 UGT2A1 TCERG1 RPL36 PHGDH IFI16 NOS2 RPS21 XPO6 SINHCAF TEKT1 RPL37 CDC42EP4 NELL2 PTER NR2F2 PROS1 DAP NAP1L1 CTDSP2 KIF21A ITM2A ARL2 EEF1D DDAH1 ZCCHC7 SLC7A11 MGAM FTL CDC16 MATR3 MUC2 BTF3 RAB40C PRDX4 C2CD5 SLC25A29 GSTA3 GSTA5 LIMK2 ABCA13 RNF126 RPS3A N4BP2 PPP1R16A STAT1 TFF3 TF SLC44A4 GMNN ALDH3A1 OAT HLA-DRB4 SULT1A2 HEY1 MICAL3 EPB41L3 AKR1C3 RPL21 PNMA1 MMP10 PER3 SLC16A9 SIPA1L1 LARGE2 GSTA1 NAV2 RAB10 ALDH9A1 RYK CYP2J2 RPL41 HS3ST1 ATP12A MXD4 PFN1 CPD NTS TRAM1 NARS1 ELAPOR1 CRYM RPS4X GRHPR FMO2 HSPA1B LTA4H NOP53 URI1 HSPH1 IL18 CDC20 GSTA4 FANK1 RHPN2 RPL32 PABPC3 KHSRP CHST9 FZD6 H4C3 PSME1 TOX3 SH3BGRL HMGB1 SRRM1 AKR7A2 HDLBP PCM1 YBX3 ADORA2B RPL27 RPS26 ALDH3A2 MFN1 SCIN ADH1A PMPCB PLAU NDUFC2 MFAP2 DNAJA3 RPL24 KCNE3 ARHGAP1 CYP26A1 PPM1G TRIM22 HBA2 GSTA2 PPP1CC TBCA RPL35 PTMA SACM1L EFEMP1 SLC35A3 MTNR1A TMC4 EIF4B LRRN1 GABRP SCYL1 MYB RPA1 KLHDC2 MBNL2 NCKAP1 EPRS1 FMO3 CLSTN1 PTGFR CARD19 ALPL SMARCA2 ITGB1 S100A6 ZMYND10 ZNF33A POMT1 IARS1 RPL13A C3 PDCD4 RAB37 FLRT3 F3 MSMB CIMIP1 ANK3 RPL29 GABPB2 UGT2B7 LRIG1 HES4 ACADM POLA2 SEMA3C SNRPD2 YY1 RPS29 SERP1 MAOB UGT2B11 COXFA4 SLC1A5 AGR2 MT1F KRT19 PAPOLA PLEKHS1 SLC2A10 UROS AMD1 CXCL6 DGCR6L CAPS NUBP2 RNASET2 ANOS1 PTBP1 LDHB ARF1 AIRE NDUFV1 CD164 HBB LANCL1 FPGS CCP110 CALM2 BLZF1 ITM2B MAP3K1 CTNNA1 RPL26 MT2A PSIP1 SULT1A1 MUC20 SEC24D HMGN2 LASP1 MRPL22 EEF1G TEF SEC63 SLITRK6 KRT15 ADH1C SHCBP1

Column: 1465-9921-14-38-S5.xlsx-LISTS_FOR_COMPARISON-Unnamed_2
Genes (422): SF3B5 SNX10 LAPTM5 GLA CALM2 CXCL1 ICAM3 CDKN2D G0S2 N4BP1 SAA2 PSTPIP1 ATP6V0D1 FCGR3A WAS PARK7 ATP5IF1 CCL3 MUC1 H1-2 PTK2B CSF3R IL1R2 SDF2L1 CHCHD2 CASP4 HLA-A IL1B ADAM8 H3-3A PSMD11 TAGLN2 S100A6 HLA-B CCRL2 S100P BTG2 GSTA2 RPL24 YWHAE UBE2R2 TPD52L2 ENDOG CST7 RAMP1 FLNA ZMYND10 PRDX5 LRRC23 PLAAT4 MYL6 PPP1R15A RPL13 HCLS1 IFNGR2 RPL31 IER3 ATP5MC3 GDF15 SRP19 TOR3A ARPC2 TNFRSF1B PSMB3 SP110 CD83 ORM1 COX4I1 DNAJC7 HPCAL1 IRAK3 S100A9 SLA IFI44 IFI30 ALOX5AP LILRB3 IL2RG MGAM B2M CFAP298 CCL3L1 CD74 RPL23A FOXJ1 DDIT3 NDUFS6 NEDD8 SLC43A3 DDT OAZ1 RNASET2 ACP5 EEF1D TMPRSS4 PSME1 NAGK GPSM3 PSMA5 BIRC3 CDC20 SCGB3A1 POM121 CARS1 CD53 RAB13 RNF149 BASP1 ITGAX BTG1 OTUB1 PI3 NAPA MNDA IL18R1 SOD2 MX2 ELF1 ATP6V0B TNFAIP6 TUBA4B ACSL1 NCF2 APBB1IP ZFP36L1 CLDN3 CEBPB RRAD CAP1 TALDO1 ADAM19 POLR2G IFI35 BPIFA1 PTN MAP1LC3A EGR1 IL1RN ALDOA RGS1 NDEL1 LDHA IFITM2 PLAAT2 UBE2S TNFRSF18 TANK PSME4 EVI2B CD63 DEFA1 TYROBP GMDS MSRB1 RGS2 CEACAM5 COX7C TLR2 IGFBP3 EEF1G CARHSP1 GABARAP RPS4X OSM TNIP1 AQP9 GNAI2 LSP1 TOM1 RPL41 CCND3 CD48 HMOX1 MPP1 EHD1 IRF7 HLA-C DIAPH1 GCA MIA LYN GMFG VASP ENO1 CCN2 FTL DUSP1 IRAK1 ATP6V1E1 TNFRSF6B ARPC5 MT-CO1 MAP4K4 TBC1D15 SAMSN1 PPIF AIF1 ARPC1B DUSP5 RPEL1 LAMTOR5 ATP5F1B CTXN1 SLC2A3 GBP5 MX1 LY96 CST6 HBA1 ACOT9 FPR1 RPS10 RPS14 CCL4 ISG20 NCF1 HBA2 CCR1 TIMP1 APOD SH3BGRL3 COX17 CCL20 SAA1 WDTC1 NINJ1 IFIT2 HBB PADI4 FCER1G H2BC5 ATP6V0C LCN2 CTSD ADM TBC1D7 PTAFR ZFP36 IGSF6 PSMB6 FLOT1 HLA-E KRT8 PLAUR COX5A SAA4 GK DOCK2 PSMA7 ACTB HSPBP1 RPS6 SQOR ALDH1L1 EPSTI1 AP2S1 S100A11 KLF2 RASSF2 STOM ACTR3 H2BC12 PTPN6 PNMA1 ATP6V1D RPL35 MRPL47 COX6C PSMB8 TNFAIP2 IFI16 S100A8 HSPA1B MRPL15 DNAL4 C3AR1 NDUFV2 PSMB10 CORO1A PLSCR1 LTB TREM1 WSB2 TNFSF14 BRI3 ATP5PO FOSL2 MT-ND2 POLR2F CDKN1A RPS19 HCK MMP25 VAMP8 IFITM3 PSMB7 ZYX KPNA2 FAU LITAF TCN1 ARHGDIB CCNA1 LBR PLEK FOSB HSPA1A IER2 VPS35 EGR2 NCF4 BCL2A1 METTL27 LILRB2 MRPL20 FOS PROK2 JPT1 TNFRSF1A TNFSF13B NFKBIE CEBPD SERPINA1 CDA PIK3CD IFITM1 CREB5 CXCL16 CFL1 S100A12 TPM3 IDH2 LCP1 PPP2CA FGR MRPL27 HSPA8 GSN UBN1 PAK1 RPS2 ALOX5 CAPZA1 GCNT3 EFHD2 VPS18 PSMB9 RAC1 SERTAD1 ATP6V1B2 SEMA4D TAP1 RAB20 MCOLN1 SDCBP ALPL STXBP2 KLF6 FKBP1A RRAGC STK10 RSPH14 TPM4 DPYSL3 CXCR4 LIMS1 SERPINA3 TMSB10 STK4 PFN1 ARPC5L TIMM8B GNA13 VNN2 MT2A USP10 MMP9 UCP2 THEMIS2 UQCRFS1 UPK1B NFKBIA ARHGAP9 ARPC3 ATP5F1E GADD45B PMAIP1 SPP1 ABRACL LCP2 LAP3 RAB5IF RPL39 OSTF1 NDRG1 DARS1 IRF1 PTGS2 RTF2 ECHS1 COTL1 FASN AREG SERF2 PFDN2 AP3S1 CSNK1D CD22 DUSP4 PPP2R1A CLDN7 S100A10 IFI27 UBB FCN1 IL18RAP CD37 H2AC8 MUC13 ADORA2A CPA3 NAMPT

Column: 1465-9921-14-38-S5.xlsx-LISTS_FOR_COMPARISON-Unnamed_3
Genes (403): ATP1A1 CLDN8 UAP1 ZNF578 CLK1 FNBP4 PPL MLPH ZNF454 GCLC DNAJA4 TEF CDK5RAP3 ABCC5 SLC25A29 SLC27A2 SEC63 SF3B1 ENPP5 ZNF160 CIRBP LYZ FCAR AMY2A SULT1A1 FLNB SCNN1A DNAH7 RPS3 ATP6V1B1 KRT15 SNX14 MUC15 ITGA2 TLR5 ZFHX2 RYR3 SH3YL1 XBP1 DEGS2 MBTPS1 FGFR3 MAPK8IP3 RAD51B GSTA3 CGN COL7A1 AIRE CTNNAL1 NUCB2 MEGF6 TOMM20 CSAD HSD17B7 SFTPB SPON2 SRRM1 POLR2J2 LIPT1 TTLL3 CAPS DDX5 PHIP CCNL2 TMEM14A FMO2 RPL18 SNAPC1 AUTS2 AHI1 PZP ITCH MCM8 POLK ADCY9 ZNF549 NDUFAF7 ITM2A ANOS1 LAMA5 DAPP1 SLITRK6 ZNF529 SLC23A1 PFN2 UGT2A1 IARS1 MYO5C ANK3 CPD LRRFIP1 MGP VPS41 USP14 NFAT5 ZNF83 PCBP2 CD164 SLC35E2B PCDHB9 SLC22A4 IL18 EFEMP1 LTF SLC2A10 ELAPOR1 PCYOX1 POLH NEK11 KCNJ16 KLF5 OGT FABP4 FOXA1 LDHB TTC17 DNALI1 CLDN1 SLC6A16 C2CD5 CYP4B1 IDS FTO RPL10A SCIN TMEM17 CNN3 GNAS DYNC2H1 PKD2 PRDX6 MUC5B ZDHHC8 WSB1 RPLP0 DLEC1 CYP2J2 DMC1 NTS RPL7 PTGFR TRIM2 LRIG1 CLTC PRNP MICA GOLGA2 TAF1C FLRT3 UGT2B7 EFHC1 HECTD1 CDC16 NFIA WBP1 TMEM245 SLC1A5 FAM217B SELENBP1 TTC16 APLP2 TNFRSF19 RBM5 SUV39H2 APP MICAL3 FBXO9 ICA1 RPL9 STXBP4 EVI5 CHRNA5 APOBEC3A FKBP14 PER3 OFD1 TEP1 TARBP1 GSTA5 GADD45G ASIC1 PATJ COL4A5 SCGB3A2 TBC1D32 TRPV4 SERPINF1 MXD4 CCND1 CD44 ELP1 NIN SLC26A4 AMY1A GBP3 ADH1A MS4A8 TTC14 TRA2A CREB1 CLU PAPSS1 TSC22D1 SPAG8 PBOV1 PLEKHS1 ZNF136 ALDH3B1 NMNAT1 LMO4 LY6D TMEM9 GSTA1 PROS1 SPTLC1 MST1 MAGED2 FAABTP ZNF430 ZNF266 KLK11 CYP4F3 LRRC2 AMY2B EEF2K PLEKHH1 UGT2B11 SPAG6 RPL30 FMO3 IRX2 ALDH3A1 CAT GNPNAT1 CYP51A1 RPL8 POGZ ARHGAP18 SPRY2 CHAD CMKLR2 SCARB2 XRCC2 ZNF14 ITGB5 SMG1 ZNF440 N4BP2 EFNB3 NELL2 ASTN2 ADPRS EFHD1 RSU1 OXTR WNT5B HBG2 SYAP1 GPR155 TNFRSF25 PPP1R16A C9orf85 OGA NEIL1 SEC14L3 ARHGEF28 WFDC6 PPP2CB EYA1 HBG1 CXCL6 ZNF33A CYP26A1 CHST9 ADH1C AHR ALPP ADHFE1 INIP SLC7A11 ALCAM ING5 FUT6 SLF2 ARHGEF4 PIAS3 KCNH6 GALNT3 NFATC3 SNRPN SLC31A1 LRP11 ALDH3A2 SERPINI2 TBC1D8 COL21A1 FCGBP TTC3 DNAH10 SELENOP NDUFC2 NDUFA5 CFAP68 AKR1C1 ADH7 SSBP4 NOS2 PER2 RBBP4 PPOX SLC4A4 TTF2 SH3BGRL SQLE TSPOAP1 CROCC DNAI1 KLHDC2 SYNE1 CTSC NT5C2 NXF2 LGALS3 AKR1C4 PIP4K2B CEP126 SEMA3E HNMT SLC38A2 SHCBP1 SCN11A RPLP1 IFT172 ATP5IF1 SCD FABP6 MORF4L2 FAXDC2 SRSF7 PCSK5 SLC16A9 LY6H SLC4A8 BLZF1 TOX3 ITLN1 CLK4 ASAH1 POMT1 ABCA13 MSH3 DZANK1 BMI1 MAOB C6orf118 SEMA3C SLC15A2 KIF21A BNIPL APOC1 EPHX1 PERP CATSPER2 PCDH17 NARF SCGB1A1 DUSP19 CAPS2 RABL2B CLCA2 SACM1L KBTBD6 CDK10 CAST GRIN3B DYNLRB1 PILRB GABPB2 ALDH1A1 FOLR1 HMGB1 FMNL2 P3H3 FANK1 SERP1 RPL12 CFAP46 LIPA F3 HAGHL ACADM PTPRZ1 KRT5 STK36 TCERG1 C14orf132 C11orf16 MCCC1 CLSTN1 C3 RPS17 MRPL57 RBM6
